Paper: PMC12092741 (part 5 of 8)
Gene lists read by software from the paper's tables and supplementary files (Rummagene). Names were converted to human gene symbols, whatever the organism studied; row order is not kept.

Column: 41467_2025_59333_MOESM15_ESM.xlsx-Supplementary_Data_13-Unnamed_27
Genes (2130): AANAT, ABCA4, ABCF3, ABHD14A, ABHD15, ABHD16A, ABHD16B, ABHD17C, ABHD3, ABHD4, ABO, ABR, ABTB2, ACACB, ACAP1, ACAP3, ACAT1, ACBD3, ACBD6, ACOT7, ACOX2, ACSBG1, ACSF3, ACTG1, ACTG2, ACTN3, ADAM11, ADAM19, ADAP1, ADAT1, ADCY9, ADGRA2, ADGRB2, ADGRD1, ADHFE1, ADIPOQ, ADIRF, ADM5, ADORA2A, ADORA2B, AGAP2, AGO4, AGRN, AHDC1, AHNAK, AHNAK2, AHRR, AIF1L, AIM2, AIRE, AK1, AKAP8L, AKNA, AKNAD1, ALDH1L1, ALKAL2, ALPK3, ALX3, AMBRA1, AMOTL1, AMOTL2, ANGPT1, ANGPT4, ANK1, ANKDD1A, ANKFY1, ANKRD11, ANKRD23, ANKRD29, ANKRD33B, ANKRD34A, ANKRD39, ANKRD44, ANKRD52, ANKRD6, ANKS3, ANO8, ANP32B, ANTKMT, ANTXR1, ANTXR2, ANXA4, AOPEP, AP2A2, AP5S1, APCDD1, APOBEC1, APOE, AQP1, AQP5, ARAP1, ARAP3, ARF5, ARG2, ARHGAP1, ARHGAP12, ARHGAP21, ARHGAP32, ARHGAP35, ARHGDIA, ARHGEF10, ARHGEF12, ARHGEF15, ARHGEF16, ARHGEF17, ARHGEF19, ARHGEF28, ARHGEF3, ARHGEF5, ARID3A, ARID5A, ARL3, ARL4C, ARMC2, ARMC9, ARMH1, ARMH4, ARNT2, ARPP19, ARSG, ARSI, ART4, ASB2, ASCL2, ASGR1, ASPRV1, ASPSCR1, ATAD3C, ATF3, ATG16L2, ATIC, ATOH8, ATOX1, ATP10A, ATP10D, ATP13A4, ATP1A3, ATP5MC2, ATP5MG, ATP6V0D1, ATP8B3, ATP9A, AVP, AVPR1B, B3GALT4, B3GLCT, B3GNT9, B4GALNT1, B4GALT5, B4GALT7, BAG3, BAHCC1, BAHD1, BAIAP2L2, BAP1, BATF3, BAZ1B, BBS2, BBS5, BCAT1, BCL10, BCL2, BCL3, BCL6, BCL7C, BCL9L, BCO1, BDH2, BEAN1, BEST4, BFSP1, BGLAP, BHLHE41, BICDL2, BICRA, BIK, BLK, BLTP2, BLVRA, BMAL2, BMI1, BMP2, BMP6, BMPR1A, BOP1, BPIFB1, BRF1, BRME1, BRPF3, BTBD17, BTBD18, BTBD19, BTBD2, BTBD8, BTG2, BTNL2, BUB1, BZW1, C10orf95, C11orf42, C12orf43, C14orf132, C14orf180, C15orf61, C19orf33, C1QL1, C1QTNF2, C1R, C1RL, C1orf21, C1orf216, C2CD4A, C3orf18, C5AR2, C8orf58, CA3, CABLES1, CABP1, CABP4, CACHD1, CACNA2D1, CACNA2D4, CACNB3, CACUL1, CALB1, CALHM1, CALHM3, CALM1, CAMKMT, CAMKV, CAMP, CAMTA1, CAPG, CAPN15, CAPN8, CAPZB, CARD11, CARMIL2, CARS2, CASC3, CASQ1, CAVIN1, CBARP, CBFA2T3, CBLN4, CBR3, CBR4, CBX7, CCDC102A, CCDC102B, CCDC126, CCDC13, CCDC134, CCDC136, CCDC149, CCDC154, CCDC177, CCDC33, CCDC40, CCDC47, CCDC6, CCDC63, CCDC85A, CCDC85B, CCDC85C, CCDC88B, CCDC88C, CCDC92, CCDC93, CCDC97, CCDC9B, CCL16, CCL2, CCN2, CCNO, CCR1, CCR7, CCSER1, CD226, CD248, CD300E, CD48, CD5, CD6, CD7, CD72, CD81, CD86, CD9, CDC42BPB, CDC42BPG, CDC42EP4, CDC42EP5, CDH1, CDH2, CDH23, CDIP1, CDK15, CDK19, CDK3, CDT1, CEBPE, CEL, CELF1, CENATAC, CEP112, CEP128, CEP70, CERS4, CFAP157, CFAP20DC, CFAP221, CFAP251, CFAP73, CFAP77, CFAP92, CFDP1, CGB8, CGN, CHADL, CHCHD5, CHCT1, CHD1L, CHD5, CHD6, CHD7, CHD8, CHMP4C, CHN2, CHRD, CHRM4, CHRNA5, CHRNA6, CHRNB2, CHST1, CHST12, CHST3, CHSY3, CIBAR1, CILP, CIMIP6, CKAP2L, CLCN6, CLDN15, CLEC3B, CLMN, CLN8, CLRN2, CLU, CMIP, CMTM8, CMYA5, CNBD2, CNGB1, CNKSR3, CNN3, CNOT12, CNOT9, CNPPD1, CNR2, CNTNAP1, COBL, COL15A1, COL18A1, COL1A1, COL23A1, COL24A1, COL26A1, COL4A1, COL5A1, COL8A2, COL9A2, COLEC12, COMTD1, COPZ1, COPZ2, COQ8A, CORIN, CORO1C, CORO2B, CORO6, COX14, CPEB1, CPEB3, CPEB4, CPLANE1, CPM, CPN2, CPNE2, CPQ, CPXM1, CREB3L1, CREB5, CREG1, CRHBP, CRIM1, CRISPLD1, CROCC, CRTAC1, CRYBA1, CRYBA4, CRYGC, CRYGN, CRYL1, CSAD, CSF2, CSPG5, CSRNP1, CTDSP2, CTDSPL2, CTHRC1, CTNNA1, CTRL, CTSG, CTSZ, CTXN2, CUEDC1, CUL1, CUL5, CX3CL1, CXCL5, CXXC5, CYB561, CYGB, CYP1B1, CYP26B1, CYP26C1, CYP4F22, CYRIA, CYSTM1, CYTH3, DAB2IP, DBNDD1, DBP, DCAF4L1, DCAF5, DCC, DCHS1, DCK, DCTN2, DCTN6, DCUN1D1, DCUN1D2, DDIT4, DDX46, DEFB124, DENND3, DENND5A, DES, DGKD, DGKE, DHCR24, DHRS11, DHRS13, DHRS3, DHX37, DHX58, DIP2C, DIRAS1, DIRAS3, DKK4, DLC1, DLEU7, DLK1, DLX3, DNAAF5, DNAAF9, DNAH10, DNAH17, DNAH9, DNAI1, DNAI2, DNAJC5B, DNAJC5G, DNASE1L3, DNER, DNHD1, DNPEP, DOCK1, DOCK10, DOCK3, DOCK5, DOCK6, DOP1B, DOT1L, DPM2, DPY19L1, DPYSL5, DQX1, DRC9, DSCAML1, DSG2, DUS2, DUSP16, DUSP2, DUSP5, DUSP7, DYNC1LI1, EBF1, EBF2, ECE1, ECEL1, EDEM1, EEFSEC, EFCAB11, EFCAB8, EFHC2, EFNA2, EFNB1, EFNB2, EGF, EGLN1, EGR1, EHBP1L1, EHD1, EHD4, EIF3A, EIF3D, ELFN1, ELFN2, ELL2, ELL3, ELOVL2, EMC1, EMC3, EMP1, EMP2, ENGASE, ENO1, ENOX1, EPAS1, EPHA2, EPHA4, EPHB4, EPOR, EPS8L2, ERC2, ERF, ERGIC1, ERICH3, ERICH6B, ERN1, ERRFI1, ESAM, ESPN, ESR2, ESRP2, ETHE1, ETNK2, ETS1, ETS2, ETV6, EVPL, EXOC2, EXOC3L4, EXPH5, EXT1, EZH1, F11R, F12, F5, FA2H, FAAP20, FADD, FAF1, FAIM2, FAM110B, FAM124A, FAM131C, FAM13A, FAM163A, FAM168A, FAM169A, FAM171A2, FAM171B, FAM180B, FAM187B, FAM20C, FAM219A, FAM234B, FAM43A, FAM53B, FAM8A1, FAM91A1, FAR2, FARP2, FARS2, FAT1, FAT3, FAXDC2, FBLN5, FBN1, FBRSL1, FBXL18, FBXL22, FBXL7, FBXO17, FBXO2, FBXO27, FBXO36, FCHSD1, FER, FERMT1, FEV, FEZ1, FGD4, FGD5, FGF11, FGF12, FGF14, FGF17, FGF18, FGF2, FGF20, FGF9, FHIP2B, FIG4, FITM2, FJX1, FLI1, FLOT1, FLRT2, FLT1, FLT3, FLT3LG, FLVCR2, FMNL1, FMNL2, FNBP4, FNDC5, FNIP2, FOS, FOSL1, FOXD4, FOXI2, FOXJ1, FOXJ3, FOXK1, FOXK2, FOXL2NB, FOXN3, FOXP1, FREM1, FRS3, FRY, FSCN1, FSIP1, FSTL1, FSTL3, FTH1, FZD5, GABARAP, GABRG3, GAK, GALNT13, GALNT15, GALNT2, GALNT6, GALR3, GAREM2, GAS2L2, GAS7, GATAD2B, GBGT1, GCLM, GCNT2, GCNT3, GDF11, GDF15, GDF7, GDPD5, GEMIN5, GET4, GFOD1, GFRA3, GGA2, GGCT, GGT1, GJA5, GJD3, GLI2, GLI3, GLI4, GLIS3, GLS, GLTP, GLTPD2, GMDS, GMPR, GNA11, GNA12, GNA15, GNB1, GNG2, GNG7, GNG8, GNL1, GNMT, GNPDA1, GNPTAB, GOLGA3, GOLGA8B, GOLIM4, GOLPH3L, GP1BA, GP5, GP9, GPANK1, GPC4, GPIHBP1, GPR132, GPR142, GPR157, GPR20, GPR37, GPR4, GPR6, GPR65, GPR68, GPR78, GPS2, GPSM1, GPSM3, GPX7, GRAMD4, GRB10, GRB14, GRHL2, GRID2, GRID2IP, GRIK3, GRIK5, GRIN2C, GRIN2D, GRK5, GRM4, GSC, GSS, GSTA4, GSX2, GTF2H4, GTF3C1, GUCY2D, GULP1, GUSB, GZMB, HAAO, HACL2, HAL, HAPLN3, HAPLN4, HAPSTR1, HCN3, HDAC2, HDAC4, HEATR3, HECTD3, HECW2, HEG1, HELZ2, HEXIM1, HEYL, HIP1, HIVEP2, HK2, HLA-C, HLA-E, HLCS, HLF, HMG20B, HMHB1, HOXA10, HOXA4, HOXA7, HOXB2, HOXB3, HOXB7, HOXD9, HRC, HRCT1, HS6ST1, HSCB, HSD11B2, HSD17B8, HSPB1, HSPG2, HTRA3, HTT, ICAM5, ID3, IER3, IFI35, IFITM3, IFT140, IFT172, IGDCC3, IGDCC4, IGF1R, IGFBP4, IGFBP6, IGHMBP2, IGSF9B, IKZF1, IL12A, IL17D, IL27, IL27RA, IL2RB, IL40, ILDR2, ILKAP, INO80E, INPP5A, INTS15, IQGAP2, IQSEC1, IRF1, IRF2BP1, IRF2BPL, IRF8, IRS1, IRS2, ISCA1, ISG20, ISG20L2, ITGA11, ITGA2B, ITGA9, ITGAX, ITLN1, ITM2B, ITPKA, ITPKB, ITPKC, ITPRIP, IVL, JAK1, JAK3, JAKMIP1, JAM2, JARID2, JAZF1, JCAD, JMJD1C, JMY, JOSD2, JTB, KANK2, KAT6B, KAZALD1, KBTBD11, KBTBD12, KCMF1, KCNA10, KCNA4, KCNA5, KCNAB3, KCNE1, KCNH3, KCNIP1, KCNIP3, KCNIP4, KCNJ4, KCNJ5, KCNK4, KCNN1, KCNN4, KCNQ1, KCNS1, KCTD12, KCTD13, KCTD14, KCTD17, KCTD5, KCTD9, KDELR1, KDM1B, KDM6A, KDM6B, KIAA0319L, KIAA0513, KIAA0586, KIAA0930, KIF13B, KIF19, KIF1B, KIF21A, KIF21B, KIF5A, KIF7, KLF1, KLF11, KLF13, KLF7, KLF9, KLHDC7B, KLHDC8B, KLHL17, KLHL2, KLHL21, KLHL25, KLHL26, KLHL30, KLHL42, KLHL6, KMT5A, KNDC1, KRABD3, KRT1, KRT16, KRT2, KRT7, KRT8, KRT85, KRTAP5-11, L3MBTL4, LAG3, LAMA5, LAMB2, LAMC3, LAPTM4B, LAPTM5, LARGE2, LARS2, LASP1, LCK, LCN6, LCP2, LCT, LCTL, LDLRAD1, LDLRAD2, LDLRAP1, LEFTY1, LEFTY2, LENG8, LETM1, LFNG, LGALS2, LGALS3BP, LGALS7, LGALS7B, LGI1, LGI3, LGR4, LHFPL2, LHFPL4, LHFPL6, LIAT1, LIMD1, LIMD2, LIMS1, LINGO3, LIPE, LIX1, LMF1, LMO4, LMOD3, LMTK1, LMTK3, LMX1B, LOC728743, LONP1, LOXL1, LOXL3, LOXL4, LPAR3, LPCAT1, LPIN1, LPIN3, LPP, LRATD2, LRG1, LRIG1, LRMDA, LRP3, LRP4, LRP5, LRP6, LRPAP1, LRRC1, LRRC2, LRRC47, LRRC4C, LRRC56, LRRC71, LRRC8B, LRRC8E, LRRFIP1, LRRK1, LRRN1, LRRN4, LRRN4CL, LSM4, LTBP1, LTBP2, LY6G5C, LYPD6B, LYSMD4, LZTS2, M1AP, MACF1, MACROD1, MACROH2A1, MAFA, MAFK, MAML3, MAN1C1, MAN2A2, MAP1A, MAP1S, MAP2, MAP2K3, MAP2K4, MAP3K12, MAP3K13, MAP3K14, MAP3K5, MAP3K6, MAP4K2, MAP6, MAP6D1, MAP7, MAPK13, MAPRE2, MARCKSL1, MAST1, MAST3, MATCAP1, MBD3, MBD6, MBOAT2, MBOAT4, MBTPS1, MCCC1, MCCD1, MCF2L, MCM2, MCM3, MCPH1, MCTP1, MDN1, MECOM, MED11, MED12, MED12L, MED13L, MEDAG, MEGF6, MEIS1, MERTK, METAP1D, METRNL, METTL24, MEX3D, MGARP, MGAT3, MGAT4C, MGAT5B, MIDEAS, MIDN, MIEF1, MIER2, MIGA2, MINDY4, MKLN1, MLLT1, MLLT3, MLLT6, MLNR, MLXIP, MMACHC, MMP11, MMP15, MMP19, MMP28, MMRN2, MMS19, MOB3A, MOGAT3, MORN1, MPI, MPL, MRM3, MRPL16, MRPL23, MSMP, MT2A, MTA1, MTA3, MTCH1, MTCH2, MTCL2, MTCL3, MTF1, MTFMT, MTHFD1L, MTMR7, MTSS1, MTSS2, MUC2, MUC6, MUCL3, MXD4, MYADM, MYCBP2, MYCN, MYCT1, MYG1, MYH10, MYH6, MYL3, MYLK4, MYO16, MYO1A, MYO1C, MYO1H, MYO7B, MYPOP, MYRF, N4BP1, NAB2, NACAD, NADK, NADSYN1, NAGLU, NAP1L4, NAPA, NAPB, NAV1, NAV2, NBEA, NCAM2, NCK1, NCKAP1L, NCLN, NDFIP1, NDST1, NDUFA11, NDUFC1, NDUFC2, NDUFS4, NDUFS5, NEDD9, NEK5, NEURL1, NEURL1B, NEURL3, NFATC2, NFE2L3, NFIL3, NFIX, NFKBID, NGFR, NHERF1, NHLRC4, NHSL1, NHSL3, NID1, NINJ2, NIPAL3, NIPAL4, NIPSNAP1, NIT2, NKD1, NKX2-6, NLGN2, NLK, NLRC5, NLRP6, NMT2, NMUR1, NOD1, NOD2, NOL12, NOMO3, NOS3, NOTCH1, NOTCH3, NOTCH4, NOTUM, NOX3, NPAT, NPB, NPBWR2, NPDC1, NPFF, NPHP4, NPPC, NPTXR, NR2F1, NR2F6, NRARP, NRBP2, NRL, NRM, NRN1L, NRSN2, NRTN, NT5C, NT5M, NTF3, NTN3, NTSR1, NUAK1, NUB1, NUDT17, NUDT18, NUDT8, NUMA1, NUP133, NUP153, NUP93, NXN, NXPH3, NYAP1, NYNRIN, OAF, OBSCN, OCLN, ODAD1, OGFR, OLFM2, OLFML2A, OLFML3, OMA1, OR13A1, OR2B6, OR6B2, OR6S1, OR9Q1, ORAI3, OSBP, OSBPL6, OTOP2, OTOP3, OTUD7B, OTX1, OXA1L, OXT, P2RX7, P3H3, P4HA3, P4HB, PACC1, PACS1, PACSIN1, PADI1, PAG1, PALS1, PANX1, PANX3, PAQR7, PARD3, PARP10, PARP16, PATL1, PATL2, PAX1, PAX6, PBX1, PBX2, PCDH12, PCDHB4, PCDHB7, PCNX3, PCOLCE, PCSK2, PCSK5, PCYOX1L, PCYT1A, PDCD1, PDE1B, PDE1C, PDE4DIP, PDGFRA, PDGFRB, PDGFRL, PDIA2, PDLIM1, PDS5B, PDXK, PDZD2, PDZD7, PDZD9, PEA15, PEBP4, PELI2, PEX14, PFKFB3, PFKFB4, PGAP3, PGAP4, PGD, PGF, PGLYRP2, PGLYRP4, PGPEP1, PGS1, PHACTR1, PHC1, PHETA1, PHETA2, PHF13, PHF19, PHF8, PHGR1, PHIP, PHLDA2, PHOX2B, PHYKPL, PI16, PI4KB, PIAS3, PIEZO1, PIGR, PIGS, PIK3C2B, PIK3CA, PIK3CD, PIK3R1, PIK3R2, PINK1, PIP4K2A, PIP4K2B, PIP5K1B, PIP5K1C, PIP5KL1, PITPNA, PITPNM2, PITX3, PIWIL3, PKD1L1, PKN1, PKNOX2, PLA2G3, PLA2G4D, PLAAT4, PLBD1, PLCL2, PLD4, PLD6, PLEKHA6, PLEKHA7, PLEKHG1, PLEKHG2, PLEKHH1, PLK3, PLLP, PLPPR3, PLVAP, PLXNA1, PLXNA2, PLXNA4, PLXNC1, PLXND1, PNMA8B, PNMT, PNOC, PNPLA2, PNRC1, POLE, POLR1E, POLR2C, POLR3GL, POMT2, POR, POU2F1, POU2F2, POU2F3, POU3F1, POU3F3, PPARGC1B, PPL, PPM1F, PPM1H, PPP1R10, PPP1R13B, PPP1R14A, PPP1R14B, PPP1R16B, PPP1R27, PPP1R3E, PPP1R9B, PPP2R2A, PPP2R5A, PPP3R1, PPP6R2, PPTC7, PRCD, PRDM11, PRDM2, PREP, PRICKLE1, PRICKLE2, PRKAA2, PRKAR2B, PRKCH, PRKCQ, PRKRIP1, PRLHR, PRM3, PRMT2IP, PROKR1, PROX1, PRPF40B, PRPF6, PRPF8, PRPH, PRPH2, PRR15, PRR35, PRRC2B, PRRT1, PRRT3, PRSS12, PRSS22, PRSS23, PRSS27, PRTFDC1, PSD, PSD3, PSMB10, PSPN, PTDSS1, PTDSS2, PTGDR, PTGDR2, PTGDS, PTGER2, PTGFRN, PTH1R, PTMS, PTPN6, PURA, PXDC1, PXK, PYROXD2, PYY, QSOX2, QTGAL, QTMAN, QTRT1, R3HDM4, RAB11FIP4, RAB12, RAB15, RAB17, RAB20, RAB37, RAB3C, RAB40C, RAB42, RAB6B, RAB7A, RABEP2, RABGAP1, RAC2, RAD21, RAD51B, RAD52, RADIL, RAI1, RAI2, RALA, RALGDS, RALGPS2, RANBP17, RARG, RASA3, RASAL2, RASD1, RASSF2, RASSF9, RAVER1, RBKS, RBM20, RBP4, RBPMS2, RCAN2, RCBTB1, RCC2, RCN3, RCOR1, RCSD1, RDH5, RDX, REEP2, REEP4, RENBP, REP15, RFLNA, RFTN1, RFX1, RFX8, RGCC, RGS10, RGS14, RGS17, RHBDL3, RHOBTB3, RHOD, RHOG, RHOU, RIC1, RIN1, RIN2, RIN3, RINL, RINT1, RIPOR1, RIT1, RMND5B, RNASE10, RNASE2, RNF11, RNF112, RNF144B, RNF166, RNF175, RNF208, RNF217, RNF220, ROBO1, ROBO4, ROCK2, ROPN1B, ROR2, RORA, RP1L1, RPH3AL, RPL35, RPS15, RPS6KA1, RPS6KA2, RPS6KB2, RPS6KL1, RRAGD, RSBN1L, RSPH1, RSPH9, RSPO3, RSPRY1, RUBCNL, RUFY4, RUVBL1, RXRA, RXRB, S100A10, S100A7A, S100A8, S100P, SAC3D1, SAFB, SALL2, SALL4, SAMD11, SAMD14, SAMD7, SAP30BP, SAPCD2, SART3, SBF1, SBK1, SBNO2, SCAP, SCFD2, SCGN, SCIMP, SCMH1, SCN2B, SCRT2, SCUBE3, SDC3, SDCBP2, SDK2, SEC16A, SEC16B, SEC31B, SEL1L3, SELENOM, SELENOW, SEMA3F, SEMA3G, SEMA4C, SEMA4F, SEMA5B, SEMA6B, SERGEF, SERP2, SERPINE3, SERPINF1, SERTAD2, SETD1A, SETD1B, SFN, SFSWAP, SFTA2, SFXN4, SFXN5, SGF29, SGK1, SGMS2, SGPL1, SGSH, SGTA, SH2B2, SH2D7, SH3BP1, SH3BP4, SH3BP5L, SH3GLB2, SH3PXD2A, SH3PXD2B, SH3RF2, SH3RF3, SH3TC1, SH3TC2, SHB, SHC4, SHE, SHF, SHFL, SHLD1, SHROOM2, SIDT2, SIGLEC15, SIK3, SIM2, SIPA1L1, SIX1, SIX5, SKAP2, SKI, SKIDA1, SLC11A1, SLC12A7, SLC12A8, SLC13A4, SLC15A4, SLC16A5, SLC16A7, SLC18A2, SLC19A1, SLC19A3, SLC20A1, SLC22A15, SLC24A2, SLC25A1, SLC25A20, SLC25A22, SLC25A23, SLC25A28, SLC25A30, SLC25A33, SLC25A43, SLC26A2, SLC27A1, SLC27A3, SLC29A2, SLC34A3, SLC35D1, SLC35E3, SLC35F3, SLC37A1, SLC38A12, SLC38A2, SLC38A3, SLC38A6, SLC38A8, SLC38A9, SLC39A14, SLC40A1, SLC41A1, SLC41A2, SLC43A1, SLC43A2, SLC44A4, SLC45A1, SLC45A3, SLC45A4, SLC4A1, SLC51A, SLC51B, SLC60A1, SLC68A1, SLC6A11, SLC6A2, SLC7A14, SLC7A5, SLC9A1, SLC9A7, SLC9B2, SLC9C1, SLCO4A1, SLIT1, SLX4, SLX9, SMAD7, SMARCA5, SMCR8, SMIM3, SMO, SMURF2, SMYD2, SMYD4, SMYD5, SNAI3, SNAP47, SND1, SNED1, SNPH, SNRPE, SNX25, SNX27, SNX29, SNX30, SNX4, SNX8, SNX9, SOCS1, SOCS2, SOCS3, SOCS6, SOD3, SORBS3, SORCS2, SORL1, SORT1, SOX13, SOX15, SOX18, SOX7, SP6, SP9, SPATA20, SPATA24, SPATA2L, SPATS1, SPC24, SPEF2, SPEG, SPHK2, SPINDOC, SPIRE2, SPMIP4, SPNS2, SPON1, SPPL2A, SPR, SPTB, SPTBN5, SPTLC3, SRCAP, SRCIN1, SRF, SRRM3, SRSF8, SSC4D, SST, ST3GAL2, ST3GAL5, ST6GALNAC2, ST8SIA3, ST8SIA5, STAB1, STARD10, STARD5, STAT5B, STC2, STIMATE, STK10, STK24, STK25, STK3, STK32C, STK38L, STK39, STMN3, STOML1, STOML2, STUM, STX1B, STXBP6, SUB1, SUFU, SUSD6, SYCE1L, SYCN, SYDE2, SYNE3, SYNGAP1, SYNGR1, SYNJ2, SYNPO2L, SYT10, SYT12, SYT17, SYT6, SYT7, SYTL3, TAC3, TACC1, TACC3, TADA1, TAF10, TAFA1, TAL1, TAMALIN, TARS3, TBATA, TBC1D1, TBC1D16, TBC1D22B, TBC1D24, TBC1D4, TBC1D9, TBCD, TBK1, TBKBP1, TBL1XR1, TBX10, TBX2, TBX21, TBX6, TCAP, TCEA2, TCEA3, TCF15, TCFL5, TCIRG1, TCN2, TEAD3, TECPR1, TECPR2, TEDC1, TELO2, TERF2IP, TESK2, TEX101, TEX2, TEX30, TFAP2B, TFAP2E, TGIF2, TGOLN2, THAP2, THPO, THSD7A, THY1, TICRR, TIE1, TIMP2, TINAGL1, TKFC, TLE2, TLN2, TLR9, TM4SF5, TM7SF2, TM7SF3, TMCC2, TMEM102, TMEM117, TMEM120B, TMEM126A, TMEM132E, TMEM145, TMEM14A, TMEM151B, TMEM163, TMEM184A, TMEM190, TMEM200B, TMEM220, TMEM229B, TMEM243, TMEM256, TMEM266, TMEM278, TMEM39B, TMEM45B, TMEM52, TMEM62, TMEM63B, TMEM63C, TMEM86A, TMIE, TMT1A, TMTC1, TMX1, TNFAIP8, TNFRSF1A, TNFRSF1B, TNFRSF21, TNFRSF8, TNIP1, TNK1, TNR, TNRC18, TNS3, TNXB, TOLLIP, TOMM20L, TOP1, TOP1MT, TOR1A, TOR4A, TOX, TP53INP2, TP53RK, TPBG, TPM4, TPRG1L, TPST1, TRABD, TRADD, TRAF1, TRAF2, TRAF3IP3, TRAK2, TRAM2, TRAP1, TRAPPC3, TRERF1, TRHR, TRIB1, TRIL, TRIM11, TRIM15, TRIM2, TRIM26, TRIM27, TRIM29, TRIM31, TRIM50, TRIM59, TRIM71, TRIM72, TRIO, TRIP6, TRNP1, TROAP, TRPM2, TRPM5, TRPM6, TRPS1, TRPV3, TSBP1, TSC22D1, TSC22D4, TSKU, TSPAN11, TSPAN15, TSPAN18, TSPAN2, TSPAN5, TTBK1, TTBK2, TTC12, TTC24, TTC33, TTC7A, TTC7B, TTF1, TTI1, TTLL11, TTYH3, TUBB, TUBB1, TUBGCP2, TVP23A, TXNRD1, UBAC1, UBASH3B, UBC, UBE2E2, UBE2Q1, UBE4A, UBR5, UBTD2, UCN, UCP2, UGGT2, ULBP1, ULBP2, ULBP3, ULK3, ULK4, UNC13A, UNC13D, UNC5B, UNC5D, UNC79, UNKL, UPF1, UQCC4, UROD, USB1, USP10, USP30, USP42, USP44, USP48, USP7, UST, UTP25, UXS1, VAC14, VAMP5, VANGL1, VARS1, VAV1, VEGFC, VOPP1, VPS18, VPS37B, VPS52, VTI1A, VTI1B, VWA2, VWA7, VWCE, VWF, WASHC4, WDFY1, WDFY2, WDFY3, WDR27, WDR33, WDR38, WDR45B, WDR5, WDR70, WDR77, WDR88, WLS, WNK1, WNK4, WNT10A, WNT2B, WNT4, WNT6, WNT7B, WRAP73, XKR5, XKR6, XKR7, XKR8, XXYLT1, XYLB, XYLT1, XYLT2, YPEL4, YTHDF1, YWHAQ, ZAP70, ZBED3, ZBED4, ZBTB12, ZBTB42, ZBTB46, ZBTB47, ZBTB48, ZBTB7A, ZBTB7B, ZBTB8A, ZC3H11A, ZC3H12A, ZC3H12C, ZC3H3, ZC3HAV1L, ZCCHC14, ZCWPW1, ZDHHC1, ZDHHC18, ZDHHC23, ZFAND3, ZFHX3, ZFPM1, ZFPM2, ZFR, ZFR2, ZFTA, ZFYVE21, ZFYVE28, ZGLP1, ZHX2, ZMIZ1, ZNF141, ZNF267, ZNF280B, ZNF296, ZNF311, ZNF366, ZNF395, ZNF423, ZNF433, ZNF469, ZNF48, ZNF487, ZNF496, ZNF513, ZNF516, ZNF532, ZNF536, ZNF575, ZNF593, ZNF598, ZNF608, ZNF609, ZNF628, ZNF658, ZNF710, ZNF740, ZNF76, ZNF783, ZNF791, ZNF792, ZNF800, ZNF827, ZNF853, ZNFX1, ZNHIT1, ZNRF1, ZNRF2, ZSCAN20, ZSCAN25, ZSWIM4, ZYG11A

Column: 41467_2025_59333_MOESM20_ESM.xlsx-Supplementary_Data_18-Unnamed_27
Genes (561): ABHD15, ABHD16B, ACAP1, ACAT1, ADAP1, ADGRA2, ADGRG5, AGMAT, AGRN, AHRR, AIF1L, AIM2, ALKAL2, AMZ1, ANKDD1A, ANKRD11, ARHGAP27, ARHGAP45, ARHGEF17, ARHGEF19, ARHGEF5, ARID5A, ARID5B, ARMH1, AS3MT, ASB16, ASCL2, ASPSCR1, ATP10D, ATP13A4, ATP5MC2, AXIN2, B3GALT4, B3GLCT, B4GALT1, B4GALT7, BAHCC1, BAHD1, BATF3, BBS2, BCAT1, BCL3, BEAN1, BFSP1, BGLAP, BIK, BLVRA, BRD2, BRF1, BTBD19, C12orf43, C19orf33, C1R, C1RL, C1orf21, C2CD2, C2CD4A, C8orf58, CA3, CACHD1, CACNA2D4, CACNB3, CACUL1, CAPG, CARMIL2, CARS2, CCDC136, CCDC149, CCDC154, CCDC25, CCDC57, CCDC63, CCDC85B, CCDC88B, CCL16, CCR1, CD248, CD48, CD5, CDC42BPB, CDC42EP5, CDH1, CDH2, CERS4, CFAP251, CFAP45, CHD1L, CHMP6, CHRNA5, CHST12, CLBA1, CLDN15, CLDN9, CLEC3B, CLMN, CLN8, CMTM8, CNGB1, CNPPD1, COL18A1, COL23A1, COL4A1, COPZ2, COQ8A, CORIN, CPEB4, CPNE2, CPXM1, CREG1, CRIP2, CROCC, CRYGN, CTDSP2, CTSG, CTSZ, CXCL5, CXXC5, CYGB, CYP4F22, DACT3, DCHS1, DDAH2, DDR1, DEFB124, DENND5A, DES, DHCR24, DHX58, DIRAS1, DLK1, DLL1, DNAAF5, DNAH10, DNHD1, DOCK10, DOK4, DPEP2, DPY19L1, DSCAML1, DUSP16, EBF4, ECHDC2, EDARADD, EEIG1, EFCAB8, EFEMP2, EHD1, EHD4, EIF4EBP2, ELAPOR1, ELFN1, ELK3, EMP1, ENGASE, EPHA2, EPN3, EPS8L2, ERN1, FAM114A1, FAM167A, FAM219B, FAM234B, FAM53B, FBLN5, FBXO2, FERMT1, FGR, FLII, FLOT1, FLT1, FOSL1, FOXD4, FREM1, GALNS, GAS2L2, GATAD2B, GBGT1, GCNT2, GDPD5, GGA2, GIPR, GLI4, GNA11, GNA12, GNG8, GNMT, GNPTAB, GOLGA3, GOLGA8B, GP1BA, GPANK1, GPC4, GPD1L, GPR20, GPR65, GPSM3, GPX7, HAL, HCN3, HEATR3, HELZ2, HIC2, HIP1, HLA-C, HLA-E, HLCS, HNRNPUL1, HOXA10, HOXA4, HOXB2, HOXB3, HOXB7, HRC, HS6ST1, HSD11B2, HSD17B8, HSPB6, HSPG2, HTRA3, ICAM5, IFFO2, IFITM3, IGSF9B, IKZF1, IL27, IL27RA, ILKAP, INO80E, INTS15, IRF1, IRF2BPL, IRS1, IRS2, ITGAX, ITGB7, ITPKB, ITPKC, JAM3, KBTBD11, KCNAB3, KCNN4, KCNS1, KCTD14, KDM1B, KIAA0513, KIAA0930, KIF1B, KLF11, KLHDC7B, KLHDC8B, KLHL26, KLHL6, KLRG1, KRABD3, KRT1, KRT8, L3MBTL4, LAMB2, LCN6, LCT, LDLRAD2, LDLRAP1, LGALS2, LGALS3BP, LGALS7, LGALS7B, LIAT1, LINGO3, LOC728743, LOXL1, LPCAT1, LPIN1, LPIN3, LPP, LRATD2, LRRC56, LRRN4, LSM4, LY6G5C, LYPD6B, LYSMD4, MAP3K13, MAP3K5, MAPK13, MAST3, MBTPS1, MCM2, MEGF6, METRNL, METTL24, MLLT1, MMACHC, MMS19, MOB3A, MOSMO, MPPE1, MT2A, MTCL3, MTF1, MUCL3, MYCN, MYO1H, NACAD, NDUFB8, NEURL1, NEURL1B, NFKBIA, NINJ2, NIPSNAP1, NLGN2, NLRC5, NLRP6, NMUR1, NOMO3, NOTCH4, NPAT, NPDC1, NPEPL1, NPTXR, NQO2, NR2F6, NUDT17, NUDT18, OAF, OAT, OBSCN, ODAD1, OMA1, OR13A1, ORAI1, P2RX7, P3H3, PAG1, PARP12, PATL2, PBX2, PCDHB4, PCGF3, PCYOX1L, PDE4DIP, PDXK, PEA15, PELP1, PGAP3, PHETA2, PHF13, PHF19, PHYKPL, PI16, PIEZO1, PIGS, PKD1L1, PLBD1, PLD4, PLD6, PLEKHG2, PLOD1, PLXND1, PNMA8B, PNRC1, POMT2, POR, PPFIBP2, PPM1F, PPP1R14A, PPP1R16B, PRKAR2B, PRKRIP1, PRMT2IP, PRPF6, PRSS12, PRSS22, PTGFRN, PTGIR, PTTG1IP, PXK, PYROXD2, QTGAL, RAB15, RALGDS, RARRES2, RASA3, RCN3, RENBP, REP15, RHOU, RILPL2, RIN1, RINL, RIPOR1, RNF144A, RNF166, RNF175, ROBO4, RPH3AL, RPRD2, RPS19BP1, RPS6KA2, RPS6KB2, RPS6KL1, RRAGA, RSBN1L, RUBCNL, S100A10, S100P, SAC3D1, SAPCD2, SART3, SBK1, SCAP, SCIMP, SCMH1, SDK2, SEC16A, SEC31B, SEMA3G, SERPINB9, SERPINF1, SETD1B, SFSWAP, SFTA2, SFXN4, SGTA, SH2B2, SH3BP1, SH3PXD2A, SIX5, SKAP2, SLC12A7, SLC22A5, SLC25A29, SLC27A3, SLC43A1, SLC45A3, SLC60A1, SLC67A2, SLC68A1, SLC9B2, SLCO4A1, SMCR8, SMO, SNED1, SNPH, SNRNP200, SNX27, SNX30, SOCS3, SORT1, SOX15, SOX18, SP6, SPATA20, SPDEF, SPEG, SPIRE2, SPTBN5, SQLE, SSC4D, ST6GALNAC2, ST8SIA5, STARD10, STK32C, STK40, STOML1, STX1B, SUSD1, SYDE2, SYNGAP1, SYNGR1, TACC3, TAFA1, TAL1, TBC1D1, TBC1D16, TBC1D9, TBK1, TBKBP1, TBX10, TBX21, TBX6, TCAP, TCF25, TEX101, TFAP2E, TIE1, TMCC2, TMEM190, TMEM220, TMEM256, TMEM273, TMEM278, TMEM52, TMEM63B, TMEM63C, TMT1A, TMTC1, TNK1, TNNC2, TNXB, TOP1MT, TPCN2, TPST1, TRAF1, TRAF3IP3, TRAK2, TRANK1, TRAP1, TRARG1, TRIM15, TRIP6, TRPM2, TRPV3, TSBP1, TSPAN1, TSPAN11, TSPAN2, TSPEAR, TTBK1, TUBGCP2, TVP23A, UCN, ULK3, UNC13D, UQCC4, USP22, USP30, UST, UTP25, VAMP5, VWF, VXN, WDR27, WDR33, WDR77, WDR90, WNK4, WNT10A, WNT11, XKR6, XYLT1, YJEFN3, YTHDF1, ZAP70, ZBED4, ZBTB12, ZBTB42, ZBTB47, ZC3H12C, ZC3H3, ZCCHC14, ZFTA, ZGLP1, ZNF518B, ZNF532, ZNF575, ZNF598, ZNF783, ZNF791, ZNF827, ZNF831, ZYG11A

Column: 41467_2025_59333_MOESM20_ESM.xlsx-Supplementary_Data_18-Unnamed_42
Genes (897): ABCB9, ABCC1, ABCG1, ABCG4, ABHD15, ABHD16B, ABTB3, ACAP1, ACAT1, ACCS, ACOT11, ACOX3, ACSF3, ACSL5, ACTA2, ADAM8, ADAMTSL4, ADAP1, ADD3, ADGRA2, ADGRG5, ADK, ADM5, AGMAT, AGRN, AHRR, AIF1L, AIFM3, AIM2, AKT3, ALDH3B1, ALKAL2, AMH, AMPD2, AMZ1, ANKDD1A, ANKRD11, ANKRD55, ANXA2, ANXA6, APBB2, ARAP1, ARHGAP27, ARHGAP45, ARHGEF17, ARHGEF19, ARHGEF5, ARHGEF7, ARID5A, ARID5B, ARMH1, ARRB2, ARTN, AS3MT, ASB16, ASCL2, ASGR2, ASPH, ASPSCR1, ATG7, ATP10D, ATP13A4, ATP1B1, ATP5MC2, AXIN1, AXIN2, B3GALT4, B3GLCT, B4GALT1, B4GALT7, BAHCC1, BAHD1, BAIAP2, BATF3, BAX, BBS2, BCAT1, BCL3, BCR, BEAN1, BEND7, BFSP1, BGLAP, BICD2, BIK, BLVRA, BRD2, BRF1, BSCL2, BTBD19, BTN3A3, C11orf21, C12orf43, C19orf33, C1QTNF3, C1QTNF6, C1R, C1RL, C1orf21, C20orf204, C2CD2, C2CD4A, C8orf58, CA3, CACHD1, CACNA1G, CACNA2D2, CACNA2D4, CACNB3, CACUL1, CALHM2, CAMK1D, CAMSAP3, CAND2, CAPG, CARMIL2, CARNS1, CARS2, CC2D2A, CCDC112, CCDC136, CCDC149, CCDC154, CCDC184, CCDC25, CCDC42, CCDC57, CCDC63, CCDC85B, CCDC88B, CCL16, CCM2, CCR1, CCR2, CCR6, CCRL2, CD151, CD200R1, CD247, CD248, CD48, CD5, CDC42BPB, CDC42EP5, CDC7, CDCP1, CDH1, CDH2, CDK18, CENPM, CEP170B, CERS4, CFAP251, CFAP44, CFAP45, CHD1L, CHLSN, CHMP6, CHRNA5, CHST12, CISH, CKLF, CLBA1, CLDN15, CLDN9, CLEC3B, CLMN, CLN8, CMKLR1, CMTM8, CNGB1, CNMD, CNPPD1, COG5, COL18A1, COL23A1, COL4A1, COL6A2, COMT, COPZ2, COQ8A, CORIN, CPEB4, CPNE2, CPNE7, CPXM1, CR2, CREG1, CRIP2, CROCC, CRYGN, CSNK1E, CTDP1, CTDSP2, CTF1, CTSG, CTSZ, CXCL5, CXXC5, CYB5R3, CYBC1, CYGB, CYP21A2, CYP4F22, DACT3, DCHS1, DDAH2, DDC, DDR1, DEFB124, DENND5A, DEPDC7, DES, DHCR24, DHCR7, DHRS9, DHX30, DHX58, DIRAS1, DIXDC1, DKK3, DLK1, DLL1, DNAAF5, DNAH10, DNHD1, DNMT3B, DNTT, DOCK10, DOK4, DPEP2, DPY19L1, DSCAML1, DSE, DTNBP1, DUSP16, EBF4, ECHDC2, ECM1, EDARADD, EEIG1, EFCAB8, EFEMP2, EFNA1, EHD1, EHD4, EIF4EBP2, ELAPOR1, ELFN1, ELK3, EMP1, ENGASE, ENTPD2, ENTPD8, EPHA2, EPN3, EPS8L2, ERN1, ESR1, FAM110A, FAM114A1, FAM124B, FAM131A, FAM167A, FAM219B, FAM234B, FAM53B, FBLN5, FBXO2, FERMT1, FGFRL1, FGR, FKBP11, FKRP, FLII, FLNB, FLOT1, FLT1, FLYWCH1, FOSL1, FOXD4, FREM1, FUT2, FZD6, GABBR1, GALC, GALNS, GAS2L2, GASK1B, GATAD2B, GBGT1, GCNT2, GDPD5, GGA2, GIPC1, GIPR, GIT1, GLB1, GLI4, GNA11, GNA12, GNG8, GNMT, GNPTAB, GOLGA3, GOLGA8B, GOLM1, GP1BA, GP6, GPANK1, GPC4, GPD1L, GPD2, GPR20, GPR65, GPRASP1, GPSM3, GPT2, GPX7, GRB7, GSDMD, HAL, HCN3, HEATR3, HELZ2, HES6, HIC2, HIP1, HIVEP3, HLA-C, HLA-E, HLA-F, HLCS, HM13, HMOX2, HNRNPUL1, HOOK2, HOPX, HOXA10, HOXA4, HOXB2, HOXB3, HOXB7, HRAS, HRC, HS6ST1, HSD11B2, HSD17B8, HSD3B7, HSPB6, HSPG2, HTRA3, ICAM5, IFFO2, IFITM3, IFT122, IFT22, IGSF9B, IKZF1, IL11RA, IL17RC, IL17RE, IL27, IL27RA, IL6ST, ILKAP, INAFM1, INO80E, INTS15, IQCE, IQSEC3, IRF1, IRF2BPL, IRF5, IRS1, IRS2, ISYNA1, ITGAE, ITGAX, ITGB7, ITIH1, ITPKB, ITPKC, IVD, JAM3, KBTBD11, KCNAB2, KCNAB3, KCNK16, KCNN4, KCNQ1, KCNQ4, KCNS1, KCTD14, KDM1B, KIAA0513, KIAA0930, KIF1B, KIFC3, KLF11, KLHDC7B, KLHDC8B, KLHL26, KLHL6, KLRG1, KRABD3, KRT1, KRT18, KRT8, L3MBTL4, LAMB2, LCN6, LCT, LDHA, LDLRAD2, LDLRAP1, LGALS2, LGALS3BP, LGALS7, LGALS7B, LHPP, LIAT1, LILRB2, LINGO3, LMNA, LOC728743, LOXL1, LPCAT1, LPIN1, LPIN3, LPP, LRATD2, LRRC32, LRRC56, LRRC8D, LRRN4, LRRN4CL, LSM4, LSP1, LSS, LTBP3, LTBP4, LTK, LY6G5C, LYPD6B, LYSMD2, LYSMD4, MAD1L1, MAP3K13, MAP3K3, MAP3K5, MAP4, MAPK13, MARVELD1, MAST3, MBTPS1, MCF2L, MCM2, ME3, MEGF6, METRNL, METTL24, METTL26, MFSD1, MGLL, MGRN1, MIB2, MLLT1, MMACHC, MMS19, MOB3A, MOSMO, MOV10, MPDU1, MPG, MPIG6B, MPPE1, MPPED2, MRI1, MSH5, MSRA, MT2A, MTCL3, MTF1, MTRFR, MUC4, MUCL3, MVB12B, MX1, MYCN, MYO1C, MYO1H, NACAD, NDUFB8, NEIL2, NENF, NEURL1, NEURL1B, NEURL4, NFATC1, NFE2, NFKBIA, NFU1, NHERF2, NIN, NINJ2, NIPSNAP1, NLGN2, NLRC5, NLRP6, NMB, NMUR1, NOMO3, NOTCH4, NPAT, NPDC1, NPEPL1, NPTXR, NQO2, NR1H3, NR2F6, NRXN2, NSD1, NSMF, NT5C2, NTNG1, NUDT17, NUDT18, OAF, OAT, OBSCN, ODAD1, OMA1, OPRL1, OR13A1, ORAI1, OSBPL5, P2RX7, P2RY6, P3H3, PACS2, PAG1, PARP12, PATL2, PBX2, PCDH12, PCDHB4, PCGF3, PCYOX1L, PDCD6IP, PDE4DIP, PDE8A, PDLIM4, PDXK, PEA15, PELI3, PELP1, PEX5, PGAP3, PHETA2, PHF13, PHF19, PHLDB1, PHYKPL, PI16, PIEZO1, PIGS, PIK3IP1, PKD1L1, PLAGL1, PLBD1, PLD4, PLD6, PLEKHB1, PLEKHG2, PLEKHG4, PLOD1, PLXND1, PNKD, PNMA8B, PNPLA7, PNRC1, POMGNT1, POMT2, POR, PPARA, PPFIBP2, PPM1F, PPP1R14A, PPP1R16B, PPP1R18, PPP1R9A, PPT2, PRKAG2, PRKAR2B, PRKCZ, PRKRIP1, PRMT2IP, PRMT6, PRPF6, PRR4, PRSS12, PRSS22, PRX, PSMB8, PSMB9, PTGFRN, PTGIR, PTK7, PTPMT1, PTPRJ, PTTG1IP, PXK, PYROXD2, QTGAL, RAB11FIP1, RAB15, RAB34, RALGDS, RAPGEF3, RARRES2, RASA3, RASSF1, RASSF6, RCN3, RENBP, REP15, RERE, RGMA, RGS12, RGS3, RHD, RHOU, RILPL2, RIN1, RINL, RIPOR1, RNF144A, RNF166, RNF175, RNF182, RNF185, RNF39, ROBO4, RPH3AL, RPRD2, RPS19BP1, RPS6KA2, RPS6KA4, RPS6KB2, RPS6KL1, RPTOR, RRAD, RRAGA, RRBP1, RSBN1L, RUBCNL, RUNX2, S100A10, S100P, SAC3D1, SALL4, SAPCD2, SART3, SBK1, SCAP, SCARF1, SCIMP, SCMH1, SCRN1, SDK2, SEC16A, SEC31B, SEMA3G, SEMA7A, SENP7, SERPINB9, SERPINF1, SETD1B, SFSWAP, SFTA2, SFXN4, SGIP1, SGTA, SH2B2, SH3BP1, SH3PXD2A, SIGLEC6, SIL1, SIX5, SKAP1, SKAP2, SLC12A4, SLC12A7, SLC22A5, SLC25A29, SLC27A3, SLC2A6, SLC38A10, SLC43A1, SLC45A3, SLC5A10, SLC60A1, SLC67A2, SLC68A1, SLC9B2, SLCO4A1, SMAGP, SMARCD1, SMARCD2, SMCR8, SMO, SNAPC2, SNED1, SNPH, SNRNP200, SNUPN, SNX1, SNX20, SNX27, SNX30, SOCS3, SORT1, SOX15, SOX18, SP140, SP6, SPATA20, SPATS2L, SPDEF, SPEG, SPG7, SPINT2, SPIRE1, SPIRE2, SPTBN1, SPTBN5, SQLE, SSBP4, SSC4D, ST3GAL1, ST3GAL3, ST6GALNAC2, ST6GALNAC3, ST8SIA5, STARD10, STK32C, STK40, STOML1, STX1B, STX2, STXBP2, SUSD1, SYDE2, SYNGAP1, SYNGR1, TACC3, TAFA1, TAGLN, TAL1, TAP2, TAPBP, TBC1D1, TBC1D16, TBC1D2B, TBC1D9, TBC1D9B, TBK1, TBKBP1, TBX10, TBX21, TBX6, TC2N, TCAP, TCF25, TEK, TEX101, TFAP2E, TGFB3, THEMIS2, TIE1, TJP2, TLCD1, TLE2, TMC6, TMCC2, TMEM190, TMEM220, TMEM25, TMEM256, TMEM273, TMEM278, TMEM51, TMEM52, TMEM63B, TMEM63C, TMEM79, TMT1A, TMTC1, TNK1, TNNC2, TNNI2, TNNT3, TNXB, TOP1MT, TP53BP1, TP53BP2, TP53I11, TPBG, TPCN2, TPD52, TPD52L1, TPI1, TPM1, TPST1, TRAF1, TRAF3, TRAF3IP2, TRAF3IP3, TRAK2, TRANK1, TRAP1, TRARG1, TRIM15, TRIM39, TRIP6, TRPM2, TRPV3, TSBP1, TSPAN1, TSPAN11, TSPAN14, TSPAN2, TSPAN4, TSPEAR, TTBK1, TUBGCP2, TUT4, TVP23A, UBE2C, UCN, ULK3, UNC13D, UQCC4, USP22, USP30, UST, UTP25, UTS2, VAMP1, VAMP5, VARS2, VWA1, VWF, VXN, WDR1, WDR25, WDR26, WDR27, WDR33, WDR77, WDR90, WHRN, WIPI2, WNK4, WNT10A, WNT11, XKR6, XYLT1, YJEFN3, YPEL3, YTHDF1, ZAP70, ZBED4, ZBTB12, ZBTB42, ZBTB47, ZC3H12C, ZC3H3, ZCCHC14, ZFTA, ZGLP1, ZNF177, ZNF518B, ZNF532, ZNF575, ZNF598, ZNF641, ZNF746, ZNF771, ZNF783, ZNF791, ZNF827, ZNF831, ZPBP2, ZSCAN18, ZYG11A
